Paper: PMC4233243
Gene lists read by software from the paper's tables and supplementary files (Rummagene). Names were converted to human gene symbols, whatever the organism studied; row order is not kept.

Column: supp_28.22.2498_Supplemental_Table_S2.xlsx-NMD_reference_set-Unnamed_3
Caption: Supplemental Material
Genes (672): CCDC144A, HAX1, NOMO2, RACK1, COX7A2L, UQCRC2, DCK, RBMX, HAUS2, IFT38, HNRNPC, DRG2, NDUFB2, SETD3, VAC14, OAZ1, CHMP4A, DDX11, SRSF6, MIEF1, ASPSCR1, SDAD1, PFDN5, EAPP, VPS53, ZNF326, SNRPB, DDA1, NCBP1, CISD2, ZNF410, CAPRIN2, ZNF461, NPEPPS, WAC, CGRRF1, MTREX, ALDH3A2, NAA25, SNX1, CBR4, TAMM41, NDUFAF5, SULT4A1, PINX1, U2AF1L4, ZFAND1, GGCT, TIMM44, FASTKD3, ADAT1, UBXN7, TRA2A, NOAZFP, TUBG1, COX11, GIN1, TRMT11, TUBD1, CUTC, TAF1B, TARS3, ENY2, CERS5, OXSR1, DERL2, NOP58, UBE2E2, RBM39, PPP4C, HSP90B1, CCDC66, ZNF527, ZNF223, RPS14, C17orf75, GLS2, MCOLN3, ZNF451, DHX40, DNM1L, RHPN2, FNTA, KDELR2, RHBDD3, PSMD9, SYT9, SNX27, TBC1D3, SKP2, ZNF773, GABBR1, TAX1BP1, DDX19A, NOL11, DFFB, G3BP1, PYROXD1, YY1AP1, TIMM8B, ELP2, SLC25A32, FAM76B, PIH1D1, SHPRH, SF1, VAMP7, SLAIN2, SKP1, TMED3, SRSF10, NCAPD2, NPHP3, NUDT9, CCNL1, KARS1, VMA12, FUS, UBE3D, BANP, QRFPR, FAM91A1, MRPL58, LASP1, TRIT1, PPP4R1, ANKRD49, PSMC3IP, PAXBP1, MTERF4, CAMTA1, DCUN1D2, YIPF1, XPA, CEP85, GALNT3, DMKN, SLC35G1, MKS1, MTMR10, MAN2A2, MANF, NBPF11, PRKRA, PSME3, FAM161A, YAF2, ATG3, RFC1, POLR2J3, NASP, PARP8, MRPL11, KLC4, SKA2, FECH, AFMID, LSM6, ATP5F1A, RBP7, NME6, BBS2, POLDIP3, DHDDS, APLP2, FAM219B, HAUS8, NAPG, ISY1, TMEM165, GKAP1, PIGB, KRI1, CHEK2, KPNA1, NKIRAS2, FLII, CMC2, KDM2B, MCCC1, DIS3, UHRF2, B2M, SLC27A5, MKLN1, NOLC1, NGLY1, POLR3D, PPWD1, NKTR, C9orf85, ZNF273, LYRM2, RINT1, DCUN1D4, OTUD6B, EIF3M, UNK, PARL, MOK, KCNMB4, OGG1, NUP54, MAP3K4, PARPBP, UBE2N, NELFCD, PSMD12, FAM185A, SRSF12, GLYR1, MYNN, EIF4A1, PCMT1, BCLAF1, TMEM147, SNAPC5, SH3GL3, CDC27, SARAF, SCFD1, DLST, TPD52, KRABD5, ARFIP2, NOMO3, SLC4A7, C2orf68, FYRD1, CMSS1, TMX1, SRP19, PIDD1, CEP89, TMED5, MRPS22, PSMG1, TCERG1, ATPAF1, CIRBP, MRPL46, TMEM126A, RAD54B, MAX, TBL2, DERA, POLR2I, HACL1, LUC7L, LNP1, GK, PRIMPOL, NECAP1, RC3H2, ZNF570, MTHFD2L, TSC22D2, ZCCHC4, MMS19, FXYD5, SUMO1, GORAB, ZNHIT3, ARIH2, TRIR, TMEM106C, RIMKLB, BRMS1L, POLB, ING3, ASH2L, PSMD13, SNTB2, SPC24, MAGOHB, COA8, SNRNP70, CREBZF, EIF2B4, USE1, RANBP17, UFSP2, DNAJC17, ZNF519, FUBP1, THOC5, TMX2, NARF, THOC1, PTK2, SETD6, SLIRP, SLC38A2, DEPDC4, CFAP298, PSMC6, PDCD2L, BAG1, BZW2, RIC8B, ERCC3, KIF15, RNF217, ACADVL, TMEM126B, MTMR14, MOB4, SDF4, NSUN4, FBXL5, PMM2, TBCEL, DRG1, UCK1, MITD1, PBX3, SGF29, BRMS1, GDE1, NDUFB8, RAB3IP, RAB29, LAMTOR1, FN3KRP, DEK, DNAJC19, CLK1, MRPL40, ERCC8, CFL2, TPM3, AP3S2, LRPAP1, THAP9, RAB5A, TPGS2, SYCP2L, HMBS, ZNF232, PPT1, UEVLD, CRYZL1, APTX, LTO1, UTP23, BUB1B, DDX42, RPL26, FLOT2, AP1S3, GTF2A1, TMCO1, RIDA, RNASEK, RBM6, PPIH, PPIA, TERF2IP, EIF6, GPATCH8, PCGF3, ZNF625, SENP2, ALKBH3, SUGP2, ELP3, SUPT20H, ACOT7, SANBR, SFSWAP, SLC25A30, AKAP8, SRI, STARD4, TMEM18, NABP1, DFFA, NDUFA7, NT5C3A, STRN4, NUBPL, PRKAB1, TMED10, NDUFA12, SFXN1, CREM, RSRC2, NMT1, NDUFC1, DDX19B, HNRNPM, NDUFB4, LSM14A, LRRC37B, TMEM222, IKBKB, ZNF747, EIF4B, SNF8, SPAG7, SSX2IP, CCNC, MCRS1, VPS33A, TIA1, CHURC1-FNTB, RHOT1, TSEN15, ARL6IP1, POLR2G, MED29, ALG2, SEC24C, C6orf141, CERK, DNAJC12, PRPF39, SMARCC2, CLASRP, WDR41, FAM169A, NUP88, RAB35, ZNF614, CCAR1, SKA3, PARP6, MTMR12, CEP76, NUP62CL, TXNDC17, ACP1, SAE1, DGCR6L, LAP3, ADPRM, TIMMDC1, EIF3H, IDH3A, MRPS7, NOL8, BBS4, VAPB, BIRC5, FAM133B, YIPF3, CDC23, NECAP2, UBE2G1, RAD23A, ANXA5, POLR2L, METTL22, CYFIP2, RANBP3, INTS11, MAK16, CYP2R1, LRRC49, LIG1, BTBD10, ITGB1, FDFT1, TADA2A, TXNDC9, ZNF589, RAD52, SAP30BP, HELQ, TRMT13, THUMPD2, P2RX4, EDRF1, YDJC, RHEB, ACOT8, TXNL4A, GTF2H3, RAD51, NKAPD1, TUBE1, ZNF714, AP2A1, SERGEF, ALDH1A2, PIK3R2, GANAB, XKR6, CCDC57, TMEM14B, CDK10, ATL2, LETMD1, TALDO1, RHEBL1, CABLES1, CALML4, RELA, YJEFN3, ICE2, RPL22L1, SPECC1L, NUP43, HJURP, CD44, FBXO4, MBTD1, NDUFA11, RDH11, ANKRD39, ING4, CWC25, CCNDBP1, CCDC137, ATP1B3, CDK5RAP2, GUSB, KCTD7, TRMU, HSD17B4, ZNF346, EMC9, PPP1R2, ACTR10, RRM1, ZBTB35, MVK, MAT2B, NDUFV1, ZNF550, KLHDC4, DPY30, TLK1, CTC1, RANBP10, CCDC25, RPS19BP1, CARS1, PEX19, TVP23B, GADD45B, RLIG1, BBIP1, RSRC1, STX16, RNF185, H2AX, COPS8, TIPIN, TBC1D20, ERAL1, IQCB1, FIS1, INO80E, MRPL49, SNRNP25, WDR35, PCNP, FEZ2, NUP85, SPAG16, DMTF1, TAF1D, PSMB6, CLPX, RPE, SRSF3, ATXN3, HS3ST3B1, NDUFAB1, REPS1, ZNF317, POFUT2, ARPC1A, CNTROB, CALM1, SUGP1, NDUFS4, TTC19, TYW5, ELP6, MTHFD2, REXO2, HINT1, ITGB1BP1, HMGN1, NAE1, NOL12, RPS6KB2, NME1, MMAB, SACM1L, VTI1B, PPP2R2D, FAM120B, CDKL3, ACTG1, ACADM, CIAO2A, CENPH, VCPKMT, POLD1, NSFL1C, PTS, RAD51AP1, DLG1, CEP95, PFN2, MTHFS, TMEM208, PRDM4, TOP3B, CIP2A, L3MBTL2, HRAS, MCU, EMD, NCAPG, ZSWIM7, RWDD4, MRPL21, CMC1, MTFR2, BOLA2B, SF3A1, SRSF1, ATG12, NEMP1, COG4, SLC25A40, FKBP8, ZNF74, AASDHPPT, ZNF692, HARS2, PPM1D, HACE1, COCH, CENPU, NUP42, AKAP8L, RBM14-RBM4, TARS1, DNAJB5, MLF1, MCIDAS, FAM221A, GCC2, CLK4, DCTD, NTMT1, GEMIN2, EEF1B2, UIMC1, SLC25A36, TUT4, DDX56, UBE3B, TYW1, NEDD8-MDP1, PACRGL, GSK3A, COQ7, BARD1, METTL17, ACOX1, SAT2, SNRPA1, SRSF7, CCDC138, DPH2, AHI1

Column: supp_28.22.2498_Supplemental_Table_S2.xlsx-non-NMD_reference_set-Unnamed_2
Caption: Supplemental Material
Genes (99): ATXN1, CHLSN, EMD, HSPBP1, NDUFA2, PSMG1, SNRPD2, RGS2, SLC27A5, ID4, POPDC3, RBX1, MRPL15, RIMOC1, SAP30, CYRIB, DDA1, UQCR10, TMEM222, ADISSP, MASTL, ELOC, POLR2I, ATP5MG, UQCR11, NUFIP2, AP3S1, KLHDC4, TMEM50A, SIKE1, PSMD12, SOX4, ZC4H2, FH, KLHL7, HNRNPA2B1, KDELR2, NDUFB6, SNX12, CREB1, PET117, SSR4, NUTF2, RGS16, COA7, NEDD8-MDP1, ABI1, MMAB, FBXO25, PAFAH1B2, RPL11, KPNA6, RBM11, FLYWCH2, NCK1, UQCRH, PTPN1, CSNK2A1, INO80E, RPL39L, LAMTOR2, RIPK4, NDUFA12, VPS37B, ATP5IF1, TSPAN15, ZC2HC1A, DYNLL1, METTL2B, SVIP, UBE2I, PROCR, CLPP, ALDH1A2, ZNF749, APRT, EXOC6B, THAP5, HOXC6, OGG1, C9orf78, TPD52, SERGEF, ZNF740, C8orf76, AMN1, DEGS1, RPP40, RNF34, GGH, SRP19, RNF4, RAB14, MIEN1, TK1, OCIAD2, TXN2, PPP1CA, LSM1

Column: supp_28.22.2498_Supplemental_Table_S5.xlsx-Table_S5-Unnamed_1
Caption: Supplemental Material
Genes (49): ACIN1, SRSF1, PRP4K, SNRNP70, DHX8, RBM5, DDX46, DHX38, U2AF2, CCNL2, LUC7L, RSRC1, CDK12, SRSF2, U2AF1, PPIG, CLK3, SRSF8, SCAF4, RSRC2, CLK2, SRSF9, SRRM2, TRA2A, DDX23, RNPS1, ZRSR2, AKAP17A, U2SURP, CLK1, PNISR, CCNL1, SRSF4, RBM23, SRSF6, SREK1, SRSF10, CDK13, PNN, RBM39, SRSF3, CLASRP, SRSF5, ZRANB2, TRA2B, SRRM1, SRSF11, SCAF11, SRSF7

Column: supp_28.22.2498_Supplemental_Table_S5.xlsx-Table_S5-Unnamed_5
Caption: Supplemental Material
Genes (53): SCAF1, SRSF4, SRSF5, SRRM1, CCNL2, SRSF7, CCNL1, ZRSR2, PNISR, SREK1, SRRM2, DHX8, U2AF2, ACIN1, U2AF1, SRSF6, RNPS1, RSRC2, SRSF9, SRSF1, CDK12, SRSF10, CIRSR, SNRNP27, PPIG, TRA2B, CLK1, SCAF4, SRSF11, RBM39, SCAF11, SRSF3, CLASRP, ZRANB2, DHX38, CDK13, DDX46, SRSF8, AKAP17A, SRSF12, TRA2A, LUC7L, RBM5, RBM23, SRSF2, CLK3, RSRC1, U2SURP, CLK2, DDX23, PNN, SNRNP70, PRP4K

Column: supp_28.22.2498_Supplemental_Table_S4.xlsx-StringentCriteria_1969-Unnamed_3
Caption: Supplemental Material
Genes (985): SALL2, TNIP1, APPL2, RPL37, ACTR10, ZC3H18, EBF3, RPL5, TAF1B, DCAF17, SLC36A4, HECTD1, SRSF1, MYO1B, MCM7, EIF3K, RPE, DXO, NR1H3, NUP153, CHTOP, ALDH7A1, RBM23, CTDSPL2, PPP2R2D, RACK1, MRPL49, RHBDD3, MPC1, SMYD4, NFU1, GCN1, CHEK2, ING4, HACL1, ZNF625, ATF6, TRIT1, IST1, TEX10, DCAF4, NDUFB4, RPL10A, PMM1, SNRNP70, PUM1, METTL2A, RPL22L1, KIAA0319L, ZNF181, RO60, TMEM126A, SNX12, SNRPB, SLC25A36, UBB, PABPC4, LSM14A, DCAF16, TMEM147, RNASEH1, ACACA, TYW5, PTK2, RBM14-RBM4, GGA2, TIMM44, SPAG1, EAPP, DAGLB, NFKBIB, ZSCAN12, SNRPA1, PNPT1, MFSD11, KPNA1, ALG2, CFL2, NCAPH2, MSTO1, UGP2, RTCA, RNF185, AASDHPPT, SKP2, ZNF761, UBR5, ORC4, YLPM1, SOD2, ALKBH3, MCRS1, HEATR3, THAP9, RAD52, ZNF215, ERCC8, TRA2B, DUSP12, SIM2, RABGGTB, BTAF1, PRELID1, HYPK, ADAM17, KIN, CDC16, DET1, PICALM, GK, GOLGA8B, MTRES1, NPM1, TBCEL, NINL, CHUK, EPHA7, ABHD11, CTPS1, ZNF410, DDX5, METTL22, SEC24C, CLHC1, OTUD6B, MPHOSPH8, JTB, FLAD1, HBB, RBM3, KPNB1, KLF6, RCOR3, NDUFA2, CSTF1, MRPL23, GTF2H3, LRCH3, HJURP, SNTB2, MCM3, GET4, MYNN, KRABD5, IQCB1, CASP8AP2, VPS36, ZNF674, NUP85, RNF34, PHB2, NCBP1, TTC19, CHMP2B, KDM4A, PSMC6, RPA2, PLEKHA5, DNAJC2, TAF15, NSUN5, NAP1L1, ZZZ3, CASP8, HSPA8, MTUS1, ATAD3B, EML4, EFCAB11, PPIB, TMEM43, ZSCAN18, ACTR3B, MKS1, OSBPL1A, NFKBIA, LIG1, ATP5F1C, COQ5, GOLGA6L4, NBPF10, ZNF350, TGFB2, NOL12, TOMM20, ASAH2B, APEX1, MITD1, MRPL30, TONSL, ZC3H7A, DIS3, RANBP10, IQCC, NSFL1C, SUGP1, HOXA9, ZC3H7B, XRCC5, TM9SF1, PCNP, PDSS1, UBE2G1, GPR75-ASB3, TRIR, VCPKMT, DCK, ORC3, THOC1, OVGP1, RNF10, DNAJC8, TALDO1, CHD9, ASPSCR1, ZFAND1, H4C15, UEVLD, DNAJC17, DDX51, SLC25A40, MAPRE2, ZNG1F, KIF15, PRKAR2A, DLST, MBTD1, SNAPC5, RIOK1, SEC61A2, R3HDM1, EXO5, RPL6, NUP62CL, PARPBP, MCCC1, TRMT11, PRKRA, RNF14, SRRT, RSRC2, LTO1, IFNAR2, ZNF451, HAUS2, P4HA1, CWF19L2, EMC10, GLYATL2, EDRF1, FOXJ3, ZNF692, ITPA, ARHGEF5, RPL11, VPS4B, DROSHA, IFRD1, ECD, PPP4C, CFDP1, ATF4, ACBD3, SPINT2, CAPZB, UCHL5, RP9, NDUFA7, MTMR10, HSD17B4, OXSR1, AURKB, PALLD, ZNF829, GGCT, DDX42, BRD4, CCDC66, RANBP17, WDR41, ING3, PYROXD1, TMEM128, ZSCAN23, HNRNPC, ISY1, NUP54, GORAB, B3GALNT2, MECR, WAPL, TUBE1, SRSF7, CLPP, ARHGAP11B, ZNF391, HSBP1L1, POLR3E, PDRG1, CRYZL1, APTX, FAM24B, ZNF550, MASTL, TOR1B, MCU, DNASE1L1, NKIRAS2, NRG4, AFG1L, MVP, FUS, TPGS2, PDE4DIP, DERL2, COG2, CGRRF1, ARRB2, CPAP, EIF2S2, AZIN1, ZNF678, TCHP, ACOX1, NMT1, ZNF221, AHSA1, POC1B, SON, HNRNPH3, RTF2, G6PD, PRR14, UBAP1, RELCH, MOK, HDAC3, NTAQ1, SEH1L, SMARCD2, YIPF3, WHAMM, DFFB, MTX1, NADK, METTL6, DHDDS, RUFY2, WDR76, NUBPL, FUBP1, SETX, GET1, UBE2V2, NVL, ORC5, FAM185A, AKR1A1, NEIL3, UGGT1, GPATCH1, SDCCAG8, TOP1MT, GOLGB1, PDCD10, ULK3, DHX15, PQBP1, MTG1, ZSWIM7, NCOA5, HNRNPM, CENPH, KRI1, ARID4B, SEC14L1, UBXN2B, DEPDC4, CTNNBL1, U2SURP, DDIT4, POLE, AP1B1, HACE1, CCAR1, UHRF2, RAD54B, COG5, UBE2T, DRC4, MKLN1, SLC25A4, POC5, COX19, SPECC1L, ARIH2, RNF181, ZNF274, ANK2, NSUN4, ZNF346, LARP4, PSMD13, SCYL3, SH3BGR, STX2, NUSAP1, LRRC37B, RPAIN, CCDC142, BIRC5, PPWD1, WAC, DDRGK1, RNF103-CHMP3, JUN, PARN, ZDHHC6, SLC29A2, CEP95, TVP23B, CAMTA1, PPP1CC, TSN, ZNF354B, RIC8B, RWDD1, DCPH1, GINS1, CAV1, SAMHD1, KLC4, CCSER2, XPA, NDUFS4, ETFRF1, ATP5F1A, CDADC1, GOLGA6L9, RALGAPA1, ATF7IP, FSD1L, E2F4, DDX19A, ERCC2, AADAT, TOE1, YIPF1, RNF126, BCKDHA, PPM1D, GSK3A, SLC25A15, TXNDC15, MAP7D3, ZFAND2A, ZNF302, ZNF598, WDR70, SHPK, BZW2, SH3GL3, TFAP4, MTF2, SAAL1, AKAP10, ZNF232, FKBP5, NT5C3A, PEA15, CWC25, RFC5, HSPA9, SAT1, MAP3K4, CYB5R4, N4BP2L2, ITGB3BP, ABCF1, ZNF527, SMARCA2, DDX55, CARS1, RHOT1, NUP93, DRG1, DNMT3B, TPD52L2, ZNF568, GNPAT, GOLGA8A, VMA12, TUT7, GCC2, DMTF1, SPECC1, CFAP251, CRBN, ZC3H14, EXOSC7, PDK1, NT5C2, DHX34, HOXC4, TUT4, CBY1, DMXL2, RAB4A, NAXD, C8orf33, TMX2, LEPR, NUP155, ACP1, HLA-E, DNAJC7, ARHGEF35, ITGB1, DHX37, SETD6, ALG3, FANCB, HUWE1, SLC37A3, ECPAS, SYDE2, YARS1, ZNF334, MRPL39, IPO7, C2orf42, VIRMA, NDUFA10, TRNAU1AP, PTMA, SUMO1, CEP76, PRPF39, OCIAD1, GTF2A1, DNM1L, TENT2, TASOR, CTPS2, MRPL38, UPF3A, BRMS1, SMNDC1, PCMT1, PSMC3IP, IFT52, PARL, EXOSC8, FRA10AC1, CNPY3, SENP2, SOCS2, CCDC138, BRD1, ZDHHC17, TPP2, MPHOSPH9, DDX19B, R3HCC1L, NGLY1, FLVCR1, CHURC1-FNTB, CLN6, SSR1, IDH3A, CCDC137, TARS3, CWC15, TUBG2, PAXIP1, RANBP3, SH3GLB1, SNX5, CXorf38, MTHFS, PPIH, TOMM34, KLC1, ATG12, RWDD2B, PBX3, AZI2, SNAP25, HSPA4, NKTR, FYRD1, SANBR, OGG1, PPCS, IKBIP, PHC2, PPT1, VAMP7, PAXX, PAAF1, TSLIG1, ZBTB48, ELP2, TSEN15, ATXN3, ABHD18, BLOC1S2, RBMX2, UBXN7, NELFCD, TIMCC, PPP1R2, IRS4, CCDC25, NME6, LAP3, HIPK1, NQO2, ADAMTS1, OSBPL6, CLK4, NAA16, TRMU, NTPCR, SVIL, RALB, TARBP1, KHDC4, PGGT1B, SLU7, ALG5, ZCCHC4, MATR3, WSB1, AGO4, POLR2I, TAX1BP1, KRT222, TBC1D20, FNBP4, WDR73, MTBP, EEF2, CEP112, VAMP4, RFC2, MZT2A, ATPAF2, PIBF1, CARNMT1, MCIDAS, TCERG1, PIDD1, NDUFAF6, ICE2, LIAS, CLK1, GTF2H2, MICU2, GADD45A, ZGPAT, LUC7L, PTBP1, NUDT9, CAPRIN2, EYA4, RIMKLB, G2E3, CUTC, SIKE1, INTS7, WDR35, TRIM23, DYRK1B, SF1, MTERF1, PIN1, PLA2G12A, SETDB1, RAD23A, PNPLA6, RBMX, SAP30BP, PARP6, TMEM18, MRS2, ARMC1, CDK10, GOSR2, YY1AP1, C2orf72, TBCE, SUPT20H, PDSS2, CFAP44, POLG, ZNF577, HAX1, MLF1, UBP1, ATF2, ACOT9, EIF4A2, EIF4B, KMT5A, ANXA5, RAD51, HRAS, NBPF1, STIL, NOP2, TRAPPC2, ADPRM, STAMBP, CCNB1IP1, FAHD2A, DPH7, HNRNPH1, DNM2, SRSF3, VEGFA, SRP9, GTPBP1, SIRAL1, GNPDA2, EIF5A, NECAP1, NBPF14, AIRIM, CCDC144A, SDF4, MDP1, INO80E, THUMPD2, DAP3, TIMM8B, STX7, RAD51AP1, ATRX, EXOSC2, RBBP8, OTUD5, DPH5, C9orf85, PMM2, PCTP, TAF1A, CDC25C, BBS4, EBAG9, THYN1, BIVM, ACTG1, SUMF2, LPIN1, CMC2, RNPEP, MAN1A1, FRG1, CENPK, FAM133B, NDUFAF5, EXOSC9, TRABD, PIH1D1, LDHB, ZFYVE27, METTL2B, MCM8, CIRBP, SMG1, TRMT13, PPM1K, U2AF1L4, KCTD9, TSEN34, CREM, VPS45, ORMDL3, ZNF519, MRPL21, HSP90B1, CDK5RAP2, ZC3HC1, RFC1, FAM161A, PFDN5, ANAPC7, PTPN9, PMS2, MCAT, GGH, PTEN, CHCHD3, TFPT, LMAN2, MTREX, SRCAP, INTS11, ZNF791, THOC2, NUP43, ZCCHC7, RBM4B, TRMT6, MVK, SAT2, SNRNP48, MAGI3, MDH1, NAIP, DCUN1D2, CCNH, TBL2, CIRSR, MYG1, TMEM141, BUD31, CCNL1, ZMYM5, CDKL3, CAP1, KCTD18, NOL8, NASP, DHRS7B, SYT11, RBM4, MAK16, SLC35G1, METTL17, SPAG9, ZNF155, HNRNPK, ST7L, YAF2, BCAS2, NXN, RPL26, AUH, UBR2, FXR2, DHX9, POFUT2, DDX39A, MINDY3, ZNF75A, TRA2A, EEF1B2, TADA2A, CENPU, MRPS35, NAE1, EZH2, CEP290, DPP9, RWDD4, ACADVL, KPNA4, IRAK4, ASNS, RPL23, CCNDBP1, SNAPIN, PTRH2, ILF3, TMEM208, GNAS, PPP3CC, FN3KRP, PHACTR2, PRKAA1, ZNF431, CEP295, GIN1, DPM1, PPM1G, KPNA5, CREBZF, UBR3, TXNDC16, EIF4G1, PIGB, NUDT2, ACADM, COA1, MARK3, MIEN1, MAX, KLHDC4, LMO7, RASSF1, REXO2, TXNL4A, DDX41, ZNF286A, ENSA, POLR2G, PSMC3, FEZ2, HNRNPUL1, ERMP1, RDH11, TXNDC12, G3BP1, EIF4A1, CDK7, YJU2B, ANKLE2, VAPB, STX16, PANK4, GUF1, BUB1B, IFT38, RPS6, MAGOHB, NPEPPS, FNIP1, RPS8, ZNHIT3, UBR1, MCEE, PWP1, UBXN2A, NUDT3, GOT1, TIA1, RINT1, EIF2B2, PLAAT1, RUFY3, GANAB, TMEM183A, FBXO9, NUCKS1, LONP1, ORC1, C12orf76, SRSF6, DDIT3, PINX1, SFI1, SERGEF, RLIG1, HBS1L, FAM219B, KANSL2, ZMPSTE24, HDGF, ACAT1, TERF2IP, C6orf141, DDX11, ETFDH, SPAG16, SEC31A, NAT9, CUZD1, DESI1, XPOT, NTMT1, TSEN2, HELLS, RPS14, LSM6, CBS, ZNF343, DUS3L, PRNP, EMC9, ZNF33A, RPUSD3, NECAP2, LETMD1, TRIP6, TRMT61A, FANCL, MLH1, UBE3D, MFHAS1, NR2C1, SUGP2, OFD1, ELP3

Column: supp_28.22.2498_Supplemental_Table_S6.xlsx-173snoRNAHosts-Supplemental_Table_S6_snoRNA_Host_Genes_and_Their_Intron-Encoded_snoRNAs
Caption: Supplemental Material
Genes (138): RANBP1, CHRDL2, SRCAP, TOMM20, EP400, EIF4A2, CEP295, CCNB1IP1, POR, NOP56, ATP5F1B, DGLUCY, PPAN-P2RY11, PTCD3, RPL23A, SF3B3, WDR43, VPS29, EIF3A, UBAP2, NOP53, OSCP1, HSPA9, ATP2B4, CHD3, RABGGTB, PRPF39, CAMK1D, SOD1, UBAP2L, EEF2, RPS3A, TCP1, CCAR1, AAK1, EEF1B2, RPL13A, NSD2, PPAN, RPS13, FAM149A, CNOT1, RACK1, TNPO2, DDX55, WDR17, RPS12, RAB3GAP2, ANKRD27, USP32, RPL30, PABPC4, CWF19L1, RPL13, TIPIN, RPL5, SNRPB, RPL23, PRRC2B, SIPA1L1, MBD2, IPO7, RPS11, ZBED3, EIF4G2, RPL32, RPS20, ALDH16A1, RPLP2, CHD4, EIF4A1, FLT3LG, NAP1L4, KANSL2, FOCAD, PPP1R8, DNAJC16, CSKMT, ABTB3, RPL27A, TPT1, RPL37, TAF1D, PRRC2A, DCP1A, MATR3, RPL7A, TSR1, UCHL5, MED24, GTF2A1, HSPA8, KHDC4, ACADM, ODC1, MRPL3, NUCLEOLIN, RNF149, IARS1, RPL12, PHLPP2, PIK3C2A, PRKAA1, NOL11, AIMP2, NOP58, RPL21, TMEM167A, GNL3, URB1, RPS2, NALF1, RPSA, PKP4, CHD8, DDX39B, RPS8, AP1B1, AP1G1, USP34, SEC14L1, RPL4, CKAP5, ALDH3A2, COP1, RPL18A, RC3H2, PUM1, RPS3, RAB3GAP1, TBC1D19, CCT6A, RPL17, FASTKD4, HAUS6, EIF4G1, PARP16, RPL17-C18orf32
